Gene lists read by software from the paper's tables and supplementary files (Rummagene). Names were converted to human gene symbols, whatever the organism studied; row order is not kept.

Genes (10): BCL2, DDIT3, ATF6, GAPDH, XBP1, ATF4, EIF2AK3, HSPA5, EIF2A, ERN1
Column: main.nxml--Genes
Caption: primer, and 1 µL of cDNA. The details of primer sequences were shown in **Table 2**  Information of sequences of the oligonucleotide primersGAPDHGRP78PERKEIF2AATF4ATF6IRE1XBP1CHOPCaspase-3Bcl-2

Paper: PMC9445382
